Gene lists read by software from the paper's tables and supplementary files (Rummagene). Names were converted to human gene symbols, whatever the organism studied; row order is not kept.

Genes (6): ERBB2, FGFR1, FGFR2, FGFR4, KRT20, KRT5
Column: main.nxml--Unnamed_0
Caption: between these two markers and FGFR1 and FGFR2 was demonstrated on Pearson correlation analysis (**Table 3**)  Pearson correlation of mRNA expression of investigated genesKRT5KRT20ERBB2FGFR1FGFR2FGRF3FGFR4

Paper: PMC8317895
